Paper: PMC9314400 (part 14 of 19)
Source: Rummagene, which extracts columns of genes from supplementary tables. Genes are given as human symbols even where the study used another organism, and not in the table's order.

Column: 41467_2022_31950_MOESM8_ESM.xlsx-PC_non-DM_DEGs-Unnamed_0
Caption: the result in Supplementary Fig. 3d, Supplementary Fig. 4b, c, g, j, Supplementary Fig. **5**  Supplementary Dataset 5
Genes (513): A2M, ABTB1, ACTB, ACTG1, ACTN4, ADAMTS1, ADAMTS4, ADAMTS5, ADIRF, ADISSP, AGT, AHNAK, AKAP13, AKIRIN1, ALDH2, ALDOA, ALKAL2, ANGPT4, ANGPTL4, ANXA1, ANXA2, AP2M1, APOC1, APOD, APOE, APOLD1, APRT, ARHGAP29, ARHGAP6, ARHGDIB, ARID5B, ARLN, ARPC5, ASAH1, ATF2, ATF3, ATP5F1B, ATP5F1E, ATP5MC1, ATP5MC2, ATP5MJ, ATRX, B2M, B3GNT2, BAZ2B, BCAM, BCL6, BDP1, BEX4, BMP2, BMP5, BST2, BTG2, BZW1, C11orf96, C12orf57, C1QBP, C1QTNF1, CALD1, CAMK2N1, CASQ2, CAT, CAV1, CAV2, CAVIN3, CBFA2T3, CCDC102B, CCDC3, CCDC71L, CCL2, CCL8, CCN1, CCN2, CCND1, CCND2, CCNG2, CCZ1, CD151, CD44, CD63, CD74, CD81, CDC42EP4, CDKN1A, CEBPB, CEBPD, CEBPZ, CEP126, CEP57, CFH, CHD9, CHST2, CIRSR, CLIC4, CLSTN2, COL18A1, COL1A1, COL3A1, COL4A1, COX4I2, COX6A1, COXFA4L2, CPE, CPM, CRELD1, CRISPLD2, CRYAB, CSGALNACT1, CSNK1A1, CSRNP1, CSRP2, CST3, CTDSP1, CYP1B1, DAAM1, DARS1, DCN, DDIT3, DDIT4, DDX21, DEPP1, DES, DGKZ, DIPK1C, DLC1, DNAJA1, DNAJB4, DSTN, ECRG4, EEA1, EEF1B2, EEF1D, EFHD1, EGFLAM, EGR1, EIF1B, EIF2AK2, EIF3D, EMP1, EMX2, ENDOD1, ENTPD2, EPHX1, EPS8, EPS8L1, ESAM, EZR, FABP4, FBXO32, FDFT1, FHL5, FILIP1, FILIP1L, FKBP5, FNDC3B, FOSL2, FOXC1, FOXO3, FRMD3, FRZB, FXYD6, GADD45A, GADD45G, GATAD1, GCC2, GDI1, GJA4, GJC1, GLUL, GNAI2, GOLGB1, GPER1, GPM6B, GPRC5C, GPX3, GREM2, GSN, H1-10, H3-3B, HBA2, HBB, HBP1, HES4, HEXIM1, HGF, HIF1A, HIGD1B, HLA-A, HLA-DPA1, HLA-DRA, HMCN2, HMGN2, HMOX2, HNRNPA0, HNRNPC, HNRNPDL, ID2, ID3, IER2, IER5L, IFIT2, IGF1, IGFBP2, IGFBP3, IGFBP5, IGFBP7, IGSF21, IL32, ISYNA1, ITIH5, ITM2B, JADE1, JAG1, JMJD1C, JUN, JUNB, JUND, KANSL1L, KLF2, KLF6, KLF9, KLHL23, LDB3, LGALS3, LHFPL6, LIFR, LMO3, LMOD1, LPL, LSP1, LTBP4, LUM, MAFB, MAFF, MARCKS, MCM7, MDK, MEF2C, MFGE8, MGLL, MIER1, MINDY2, MLH3, MOCS1, MORF4L1, MT-ATP6, MT-CO1, MT-CO2, MT-CO3, MT-CYB, MT-ND1, MT-ND2, MT-ND3, MT-ND4, MT-ND4L, MT-ND5, MT1A, MT1E, MT1M, MT1X, MT2A, MTHFD2, MTREX, MXI1, MYC, MYL9, MYLK, MYO1B, MYOC, MYOF, NACA, NAMPT, NCK2, NCOA7, NDRG2, NDUFB1, NET1, NEXN, NFE2L2, NFIL3, NFKBIA, NHERF2, NHP2, NIN, NKAPD1, NLRP1, NME4, NNMT, NOP53, NPNT, NR2F2, NR4A1, NREP, NSD3, NUDT4, OAF, OAT, OSR2, OTUB1, PABPC1, PALLD, PBXIP1, PCM1, PDGFRB, PDK4, PDLIM5, PER1, PFDN5, PGF, PGM5, PHLDA1, PI15, PIGP, PIP5K1B, PKIG, PLA2G2A, PLA2G5, PLCE1, PLCL1, PLN, PLPP3, PLXDC1, PMEPA1, PMP22, PNRC1, PPDPF, PPP1CC, PPP1R12A, PPP1R12B, PPP1R14A, PPP1R14B, PRKAR1A, PRPH, PSAP, PTEN, PTGDS, PTGER3, PTN, PTP4A3, PUM3, RAB31, RARRES2, RASD1, RASD2, RASL11A, RASL12, RBBP6, RBM3, RERG, RERGL, RGCC, RGS16, RGS3, RGS5, RHOB, RHOBTB3, RHOQ, RIF1, RND3, RNPC3, ROCK1, RPL10, RPL10A, RPL11, RPL12, RPL13, RPL14, RPL15, RPL18, RPL18A, RPL19, RPL21, RPL22, RPL23A, RPL26, RPL27, RPL27A, RPL3, RPL30, RPL32, RPL34, RPL35, RPL35A, RPL36, RPL36A, RPL36AL, RPL37, RPL37A, RPL39, RPL5, RPL7A, RPL9, RPLP0, RPLP1, RPS10, RPS11, RPS12, RPS13, RPS14, RPS15A, RPS16, RPS18, RPS19, RPS21, RPS23, RPS24, RPS26, RPS27, RPS27A, RPS29, RPS3A, RPS4X, RPS4Y1, RPS6, RPS9, RPSA, S100A10, S100A11, S100A13, S100A6, S1PR3, SARAF, SAV1, SCD5, SCML1, SCN1B, SEC11A, SELENBP1, SERINC1, SERPINF1, SERPINI1, SERTAD1, SESN1, SH3GLB1, SIRAL2, SLC12A2, SLC38A2, SLC40A1, SLC7A2, SLITRK4, SMCHD1, SMIM14, SMIM3, SMOC1, SMTN, SNAI2, SOCS3, SOD2, SORBS2, SOX4, SP3, SPARC, SPARCL1, SPATS2L, SPON2, SPPL2A, SPRY2, SPRYD3, SRSF7, SSR3, SSTR2, ST6GALNAC6, STOM, SULF2, TBX2, TCF15, TCF4, TECR, TENT5A, TFPI, TGFBI, TIMP2, TIMP3, TIPARP, TJP1, TLE1, TM4SF1, TMEM100, TMEM176A, TMEM176B, TMEM38B, TMSB10, TOMM7, TOPORS, TPD52L1, TPM1, TPT1, TSC22D1, TSC22D3, TSPAN3, TTYH1, TUBA1A, TUBA1C, TUT4, TXNIP, UACA, UBA2, UBALD2, UBE2D3, UBE2H, UBE2M, USP47, VAMP2, VCL, VMP1, VWF, WNT6, YPEL3, ZBED6, ZBTB16, ZFAND5, ZFP36, ZFP36L1

Column: 41467_2022_31950_MOESM8_ESM.xlsx-Vessel_SMC_DMED_DEGs-Unnamed_0
Caption: the result in Supplementary Fig. 3d, Supplementary Fig. 4b, c, g, j, Supplementary Fig. **5**  Supplementary Dataset 5
Genes (537): ACAN, ACTA2, ACTB, ACTG2, ACTN1, ADAMTS1, ADAMTS4, ADGRA2, ADGRL2, ADIRF, ADRA2A, ADRA2C, AGT, AHNAK, AIF1L, AKAP12, AKAP13, ALKAL2, AMD1, ANGPTL4, ANKRD29, ANTXR1, AOC3, AP2B1, APOD, APOLD1, AQP1, ARGLU1, ARHGAP29, ARHGDIB, ARID5A, ARID5B, ARL5B, ATF3, ATF4, ATP1B3, ATP2A2, ATP5MC2, ATP5MK, AVPR1A, B2M, BAG3, BCL3, BCL6, BEX3, BGN, BHLHE40, BRD2, BTF3L4, BTG2, BZW1, C11orf24, C11orf96, C12orf75, C1S, CA4, CABIN1, CALM1, CALU, CAPG, CCDC66, CCDC71L, CCDC85B, CCL2, CCN1, CCN2, CCND2, CCNH, CCNL1, CD151, CDC42, CDKN1A, CDV3, CEBPB, CEBPD, CFD, CFH, CHD1, CHSY1, CIRBP, CLIC4, CLIP1, CLTC, CLU, CNFN, CNN1, COL4A1, COL4A2, COL4A5, CORO1C, COX4I2, COXFA4L2, CPAMD8, CPM, CREM, CRIP1, CRISPLD2, CRLF1, CRYAB, CSNK1A1, CSPG4, CSRNP1, CSRP1, CYCS, CYTIP, DCN, DCUN1D3, DDIT3, DDX17, DDX5, DENND2B, DEPP1, DES, DLX5, DLX6, DNAJA1, DNAJB1, DNAJB4, DNAJB9, DNAJC27, DPT, DPYSL3, DSTN, DTWD1, DUSP1, DUSP3, DUSP8, DYNLL1, DYRK2, EBF1, EDIL3, EDNRA, EFNA1, EGR1, EGR3, EIF1, EIF4A1, EIF4A3, EIF5B, ELL2, ELOC, EMD, EMP2, EPAS1, EPHA3, EPN2, EPS8, ERF, ESYT2, F10, FABP4, FADS3, FAM107B, FAM133B, FAM162B, FAM177A1, FAU, FBLN1, FERMT2, FGF7, FHL5, FILIP1L, FKBP5, FLNA, FLNC, FN1, FOS, FOSB, FOSL2, FOXC1, FOXC2, FOXD2, FRZB, FSTL1, GABARAPL1, GADD45A, GADD45B, GEM, GLIPR1, GLUL, GLYR1, GNA11, GPATCH8, GPC6, GPRC5A, GPRC5C, GPX3, GSN, GSTK1, GUCY1A1, GUCY1B1, GUK1, GYPC, H1-10, H2AX, HBA2, HBB, HCFC1R1, HES1, HES4, HEXIM1, HEY2, HIF3A, HLA-A, HLA-C, HLA-E, HNRNPA0, HRAS, HRC, HRCT1, HSP90AA1, HSPA1A, HSPA1B, HSPA8, HSPB1, HSPB2, HSPB6, HSPB8, HSPD1, HSPE1, HSPH1, ID1, ID2, ID3, ID4, IER2, IER3, IER5, IER5L, IFRD1, IGFBP2, IGFBP5, IK, IL6, IL6ST, INHBA, IRF1, ISL1, JADE1, JUNB, JUND, KANK2, KCNA5, KCNAB1, KCTD20, KDM6B, KIAA0040, KLF10, KLF2, KLF4, KLF6, KLF9, KLHL23, LDAF1, LDHA, LDLR, LDOC1, LGALS3, LGI4, LITAF, LMNA, LPP, LRRFIP1, LUC7L3, LUM, LYNX1, MAFB, MAFF, MAP1LC3B, MAP3K7CL, MAP3K8, MAPRE1, MAT2A, MCAM, MCL1, MDK, MEF2C, METRNL, MFAP4, MFGE8, MGP, MIDN, MRGPRF, MSN, MT-ATP6, MT-CO1, MT-CO2, MT-CO3, MT-CYB, MT-ND1, MT-ND2, MT-ND3, MT-ND4, MT-ND4L, MT-ND5, MT1A, MT1E, MT1M, MT1X, MT2A, MXRA7, MXRA8, MYADM, MYC, MYH11, MYL6, MYL9, MYLIP, MYLK, MYO1C, MYOC, N4BP2L2, NAMPT, NBL1, NDRG1, NDRG2, NDUFA11, NDUFA13, NDUFB1, NEDD9, NES, NET1, NEXN, NFASC, NFE2L2, NFIL3, NFKBIA, NFKBIZ, NME4, NNMT, NR2F2, NR4A1, NR4A2, NR4A3, NRGN, NRTN, NSD3, NTHL1, NTN4, NUDT4, NUFIP2, NUPR1, ODC1, P2RX1, PABPC1, PCID2, PCSK1N, PDGFRB, PDK4, PDLIM3, PDLIM7, PEA15, PER2, PER3, PFN1, PGAM2, PGF, PHF14, PHIP, PHLDA1, PHPT1, PIK3R1, PKN2, PLAC9, PLCB4, PLCG2, PLEKHH3, PLEKHO1, PLP2, PLPP1, PLPP3, PMP22, PNN, PPP1R14A, PPP1R15A, PPP1R15B, PPP1R3C, PRMT1, PSMA2, PSMD9, PTGDS, PTMA, PTMS, PXDC1, RAB31, RASL11A, RASL12, RBBP6, RBM8A, RCSD1, REL, RGCC, RGS16, RGS2, RGS5, RHEB, RHOB, RHOQ, RND3, RPL13A, RPL22, RPL26, RPL28, RPL30, RPL31, RPL34, RPL35A, RPL36, RPL36A, RPL37, RPL37A, RPL38, RPL39, RPL41, RPS10, RPS15, RPS15A, RPS17, RPS19, RPS20, RPS21, RPS24, RPS26, RPS27, RPS28, RPS29, RRAD, RRAS, RTN4, RYBP, S100A11, S100A4, S100A6, S1PR3, SAT1, SBDS, SBSPON, SDC2, SELENBP1, SELENOK, SELENOM, SELENOP, SERPINB1, SERTAD1, SERTAD3, SHPRH, SIMC1, SIRAL2, SLC25A25, SLC25A4, SLC2A3, SLC38A1, SLC38A2, SLC7A2, SLIRP, SLIT3, SMARCC2, SNAPC2, SOCS3, SORBS1, SORBS2, SPTAN1, SRSF3, STAT3, STOM, SULF1, SUSD2, SYNE2, SYNM, SYNPO2, SYPL1, TACC1, TAGLN, TALDO1, TBX2, TBX3, TCEAL9, TCF4, TGM2, THBD, THBS1, THSD4, TIMP1, TIMP2, TIMP3, TINAGL1, TIPARP, TLN1, TM4SF1, TMEM165, TMEM70, TNFRSF12A, TOMM7, TOP1, TPM1, TPM2, TPM4, TRDN, TSC22D1, TSC22D2, TTC17, TTLL7, TUBA1A, TUBA1C, TUBB2A, TUBB4B, TUBB6, TULP4, TUT4, TXNIP, UAP1, UBA2, UBE2D3, UBE2S, UBR1, UGCG, UQCR11, VAPA, VCL, VDAC1, VEGFA, VIM, VMP1, WFDC1, WTIP, YBX3, YPEL3, YWHAG, YWHAH, YWHAZ, ZBTB16, ZC3H6, ZEB2, ZFAND5, ZFP36, ZFP36L1, ZNF331

Column: 41467_2022_31950_MOESM8_ESM.xlsx-Vessel_SMC_non-DM_DEGs-Unnamed_0
Caption: the result in Supplementary Fig. 3d, Supplementary Fig. 4b, c, g, j, Supplementary Fig. **5**  Supplementary Dataset 5
Genes (427): ABHD17A, ABI3BP, ACAN, ACKR3, ACTA2, ACTG2, ACTN1, ADGRA2, AIF1L, AKAP13, ALDH2, ALKBH7, ANGPT1, ANKRD36C, AOC3, APOD, APOE, APP, AQP1, ARGLU1, ARID5B, ASPH, ATP2A2, ATP6AP2, AVPR1A, B2M, BBX, BEX3, BST2, BTG1, C12orf57, C12orf75, C1QTNF1, CALD1, CALU, CASQ2, CCDC3, CCDC71L, CCN1, CCN2, CCND2, CCNL1, CCPG1, CD151, CD81, CDC37L1, CEBPD, CEP164, CFD, CFH, CFL2, CFLAR, CITED2, CLIC4, CLTB, CLU, CNN1, COL18A1, COL21A1, COL4A1, COL4A2, COL4A6, COL6A2, COMT, COPZ2, COX4I2, COXFA4L2, CPAMD8, CPE, CPM, CPNE3, CPQ, CRELD1, CRLF1, CRYAB, CSAD, CSNK1A1, CSRP1, CSRP2, CST3, CYTIP, DCN, DDIT4, DDX18, DEMA1, DEPP1, DHRS7, DKK3, DPT, DST, DSTN, DYNLT1, ECRG4, EDIL3, EEF1B2, EEF1D, EFEMP2, EGR1, EMILIN1, EMP2, ENTPD1, ERH, EZR, FABP3, FAM107B, FAU, FBL, FBLN1, FBXL3, FBXO32, FDFT1, FHL1, FHL2, FHL5, FIBIN, FILIP1L, FLNA, FLNC, FN1, FOS, FOSB, FRMD4B, FRZB, FSTL1, FUS, GABARAPL1, GADD45A, GADD45B, GADD45G, GLIPR1, GLUL, GLYR1, GOLGA8B, GPX3, GRN, GSTK1, GUCY1A1, GUCY1B1, GYPC, HBA2, HBB, HES1, HES4, HEXIM1, HLA-A, HLA-B, HLA-C, HLA-DRA, HLA-F, HNRNPAB, HSPA5, HSPA8, HSPB1, HSPB6, HSPG2, HTRA1, ID3, IER2, IER5, IER5L, IGFBP2, IGFBP5, IGFBP6, IGFBP7, IGSF8, ISCU, ISYNA1, ITM2B, JAM3, JUN, JUNB, JUND, KANK1, KANK2, KAZN, KCNA5, KCNAB1, KCNMA1, KCNMB1, KLF2, KLF6, LAMB2, LBH, LDOC1, LGALS3BP, LGALSL, LPP, LRRC17, LTBP3, LY6E, LZTS2, MAF1, MAFB, MFAP4, MFGE8, MGLL, MGP, MIF, MINDY2, MMP24OS, MRAP2, MRPS6, MT-ATP6, MT-CO2, MT-CO3, MT-CYB, MT-ND1, MT-ND2, MT-ND3, MT-ND4, MT1A, MT1E, MT1M, MT1X, MT2A, MYL11, MYL9, MYOC, MYOZ1, NACA, NCAM1, NEXN, NFKBIA, NFKBIZ, NINJ1, NKTR, NLRP1, NME4, NOP53, NPNT, NPTN, NR2F2, NRGN, NT5DC2, NUCB1, OLFML3, OSTN, PALLD, PAM, PCBP2, PCP4, PCSK7, PDGFA, PDIA3, PDK4, PDLIM3, PDLIM7, PFDN5, PGAM2, PGF, PHIP, PHLDA2, PIK3R1, PINK1, PKM, PLN, PLPP1, PLPP3, POLR2E, PPDPF, PPIC, PPP1R14A, PPP1R15A, PPP2R2B, PRKAR2B, PRMT1, PRMT2, PRUNE2, PSAP, PSMD9, PTGDS, PTMA, PTN, PTP4A3, RAB31, RALY, RARRES2, RBM3, RERG, RERGL, RGCC, RGS5, RGS7BP, RHEB, RHOB, RNASEH2C, RPL10, RPL10A, RPL12, RPL13, RPL14, RPL15, RPL18, RPL18A, RPL19, RPL21, RPL22, RPL23, RPL23A, RPL24, RPL26, RPL27, RPL27A, RPL3, RPL30, RPL32, RPL34, RPL35, RPL35A, RPL36, RPL36A, RPL36AL, RPL37, RPL38, RPL39, RPL41, RPL5, RPL7, RPL7A, RPL9, RPLP0, RPLP1, RPS10, RPS11, RPS12, RPS13, RPS14, RPS15, RPS15A, RPS16, RPS18, RPS19, RPS2, RPS21, RPS23, RPS24, RPS25, RPS26, RPS27, RPS27A, RPS28, RPS29, RPS3, RPS3A, RPS4X, RPS5, RPS6, RPS7, RPS8, RPS9, RPSA, RRAD, RRAGA, RRAS, RTN1, RTN4, S100A11, S100A13, S100A4, SARAF, SBDS, SCARA3, SELENOP, SERPING1, SESN3, SESTD1, SF1, SIGIRR, SIRAL2, SLC22A3, SLC38A1, SLC38A2, SLC44A2, SLC4A7, SLC7A2, SLIT3, SLMAP, SLX9, SMTN, SNRPB, SNRPN, SOD3, SORBS2, SOST, SRRM2, SRSF5, SRSF7, ST6GALNAC6, STARD4, SULF1, SUSD2, SVIL, TBX3, TGM2, THSD4, TIMP1, TIMP2, TINAGL1, TIPARP, TM2D1, TMEM47, TMEM59L, TNC, TOMM7, TPD52L1, TPM2, TPPP3, TPT1, TRDN, TSC22D1, TSC22D3, TUBA1A, TULP4, UBE2B, UQCRFS1, UTRN, VASP, VIM, WFDC2, WSB1, YPEL3, YWHAZ, ZBTB16, ZEB2, ZFAND5, ZFP36, ZFP36L2

Column: 41467_2022_31950_MOESM8_ESM.xlsx-APOC1_FB_DMED_DEGs-Unnamed_0
Caption: the result in Supplementary Fig. 3d, Supplementary Fig. 4b, c, g, j, Supplementary Fig. **5**  Supplementary Dataset 5
Genes (696): ABCA6, ABCA8, ABCA9, ABHD5, ABL1, ABTB1, ACKR3, ACTA2, ACTB, ACTG1, ACTG2, ACTN1, ADAMTS1, ADH1B, ADIRF, ADM, AHNAK2, AIF1L, AKAP12, AKR1C2, AKR1C3, ALDH1A1, AMD1, ANGPT1, ANGPTL2, ANK2, ANKRD35, ANP32B, ANXA1, ANXA4, AOC3, APOD, AQP1, ARF4, ARHGAP26, ARHGDIB, ARID5A, ARID5B, ARL4D, ARL6IP5, ATF3, ATF4, ATP1A1, ATP1B3, ATP2A2, ATP2B1, ATP5ME, AXL, B4GALT1, BAG2, BAG3, BGN, BMAL1, BMPER, BRD2, BRI3, BTG1, BTG2, BTG3, BTN3A2, BZW1, C11orf24, C11orf96, C1QTNF1, C1QTNF7, C1R, C1S, C3, CA3, CALD1, CALM1, CAVIN2, CBR1, CCDC107, CCDC71L, CCDC8, CCDC85B, CCL2, CCN1, CCN2, CCN5, CCND2, CCNI, CCNL1, CD74, CDK2AP1, CDKN1A, CEBPA, CEBPB, CEBPD, CFH, CFL1, CFL2, CHD1, CHMP1B, CIDEC, CIMAP1B, CITED4, CKB, CNN1, CNN2, CNN3, COL14A1, COL1A1, COL1A2, COL3A1, COL5A3, COL6A3, COMMD6, COMP, COQ10B, CPE, CREB5, CREM, CRISPLD2, CRLF1, CRYAB, CSGALNACT1, CSRNP1, CSRP1, CSRP2, CTHRC1, CTSH, CTSK, CXCL14, CYB5A, CYBRD1, CYCS, DCN, DDB2, DDIT3, DDX17, DDX21, DDX24, DDX3X, DDX3Y, DDX5, DEFB1, DES, DHRS3, DLC1, DLX5, DNAJA1, DNAJB1, DNAJB4, DPT, DSTN, DUSP1, DUSP5, DUSP6, DUSP8, DYNLL1, EBF1, ECM1, ECRG4, EFEMP1, EFNB2, EGR1, EGR2, EGR3, EIF1, EIF1B, EIF4A1, EIF4A3, EIF4G2, EIF5, ELL2, ELOC, EMP1, EMP3, EN1, ENPP1, EPAS1, EPHX1, EPS8, ERAP2, ERF, ERRFI1, ETS2, EZR, F2R, F3, FAM133B, FAM53C, FAP, FAS, FAXDC2, FBLN2, FBLN5, FERMT2, FGF10, FGL2, FHL1, FIBIN, FILIP1L, FLNA, FMO2, FN1, FNDC4, FOS, FOSB, FOSL2, FRMD6, FST, FSTL1, FSTL3, FUS, G0S2, GABARAPL1, GADD45A, GADD45B, GAS6, GAS7, GBP1, GBP4, GCHFR, GEM, GFPT2, GFRA1, GGT5, GLIPR1, GNG11, GOLIM4, GPD1, GPNMB, GPRC5A, GPX3, GRINA, GSN, GTF2B, GTF2IRD2, H1-10, H2AX, H2AZ1, H3-3B, HBB, HBEGF, HES1, HES4, HEY1, HIF1A, HIGD1A, HIPK3, HLA-A, HLA-C, HLA-DRB1, HLA-E, HMCN2, HMOX1, HNMT, HNRNPA0, HNRNPA2B1, HNRNPAB, HOXA10, HOXA13, HSD11B1, HSD17B11, HSP90AA1, HSP90AB1, HSPA1A, HSPA1B, HSPA8, HSPB1, HSPB6, HSPB8, HSPH1, HTRA1, ICAM1, ID1, ID2, ID3, ID4, IDI1, IER2, IER3, IER5, IER5L, IFI27L2, IFIT1, IFIT2, IFIT3, IFITM1, IFITM3, IFRD1, IGF1, IGFBP4, IGFBP5, IL32, IL6ST, IMP3, IRF1, IRX3, ISL1, ITGA5, ITGA8, ITGBL1, ITPRIPL2, JDP2, JUNB, JUND, KANK2, KCTD12, KDM6B, KIF5B, KITLG, KLF10, KLF2, KLF4, KLF5, KLF6, KLF7, KLF9, KLHL15, KLHL21, KPNA2, KRTCAP2, LAMA2, LAMP1, LBH, LDAF1, LDHA, LDLR, LEPR, LIFR, LIMA1, LITAF, LMCD1, LMNA, LMO2, LMO3, LMOD1, LOX, LRP1, LRP6, LRRC17, LRRFIP1, LTBP2, LUM, LY6E, MAF, MAFB, MAFF, MAGED2, MAP1LC3B, MAP4K4, MAPK1IP1L, MAPRE1, MARCKS, MARCKSL1, MAT2A, MCAM, MCL1, MEDAG, METRNL, MFAP4, MGP, MIDN, MKNK2, MLF1, MMP19, MMP2, MRPS6, MT-ATP6, MT-CO2, MT-CO3, MT-CYB, MT-ND1, MT-ND2, MT-ND3, MT-ND4, MT-ND4L, MT-ND5, MT1A, MT1M, MT1X, MT2A, MTUS1, MXRA5, MXRA7, MYADM, MYC, MYH11, MYH9, MYL12A, MYL6, MYL9, MYLK, MYOC, NABP1, NAMPT, NCOA7, NDUFA13, NDUFB1, NECTIN2, NEGR1, NEU1, NEXN, NFATC2, NFE2L2, NFIB, NFIL3, NFIX, NFKBIA, NFKBIZ, NNMT, NOP53, NOVA1, NPC2, NPNT, NR1D2, NR2F2, NR4A1, NR4A2, NR4A3, NTRK2, NUDT4, NUFIP2, OAT, ODC1, OLFML2A, OSR1, OSR2, P4HA3, PALLD, PAM, PCDH18, PCOLCE2, PDE4D, PDE4DIP, PDGFRA, PDGFRB, PDGFRL, PDK4, PDLIM2, PDLIM3, PDLIM5, PEMT, PER1, PER2, PER3, PET100, PFDN5, PFN1, PGF, PGM2L1, PHF3, PHLDA1, PHLDA2, PHLDA3, PHLDB2, PI16, PID1, PIK3R1, PIM1, PLA2G2A, PLAUR, PLCG2, PLEKHA5, PLEKHF1, PLEKHO1, PLK2, PLK3, PLN, PLPP3, PLSCR4, PLTP, PLXDC2, PNRC1, PNRC2, PPDPFL, PPM1L, PPP1R10, PPP1R12B, PPP1R14A, PPP1R15A, PPP1R15B, PPP1R1A, PPP2CB, PRDX1, PRELP, PRRX1, PRSS23, PTGDS, PTGS2, PTMA, PTN, PXDC1, RAB11A, RAB13, RACK1, RAMP1, RARG, RARRES1, RASD1, RBBP6, RBM43, RBM8A, RBMS1, RCN3, RDH10, RGCC, RGS2, RGS3, RGS5, RHEB, RHOB, RND3, RNF213, RPL11, RPL13A, RPL22, RPL26, RPL30, RPL32, RPL34, RPL35, RPL35A, RPL36, RPL36A, RPL36AL, RPL37, RPL37A, RPL38, RPL39, RPL41, RPRM, RPS10, RPS15A, RPS17, RPS19, RPS20, RPS21, RPS23, RPS24, RPS26, RPS27, RPS27A, RPS27L, RPS28, RPS29, RPS3A, RRAD, RSL1D1, RSRP1, RTL8C, RTN4, RYBP, S100A10, S100A11, S100A13, S100A4, S100A6, SAMD4A, SAP18, SASH1, SAT1, SBDS, SCUBE2, SELENOK, SEMA4A, SERPINE1, SERPINH1, SERTAD1, SFPQ, SFRP1, SFRP2, SIRAL2, SIX1, SLC19A2, SLC1A5, SLC25A37, SLC25A4, SLC25A5, SLC2A3, SLC38A2, SLC40A1, SLC5A3, SLPI, SMARCA1, SMOC1, SNTB2, SNX3, SOCS1, SOCS3, SOD2, SOD3, SORBS2, SPATS2L, SPOCK1, SPOCK3, SPRY1, SPRY2, SPSB1, SPTSSA, SQSTM1, SRD5A2, SRF, SRSF2, SRSF3, SSBP3, SSPN, ST3GAL5, STAT3, STMN1, STOM, STX12, SULF1, SVEP1, SYF2, SYNPO2, TAGLN, TAGLN2, TBX3, TCEAL1, TCEAL9, TCF4, TCF7L1, TGM2, THBS1, THRA, THY1, TIMP3, TIPARP, TLE5, TLN2, TLNRD1, TM4SF1, TMED5, TMEM150C, TMEM165, TMEM204, TMEM258, TNFAIP6, TNFRSF12A, TNFSF10, TNFSF13B, TNRC6B, TNXB, TOB1, TOMM7, TOP1, TPM1, TPM2, TPM4, TRIB1, TSC22D2, TSHZ2, TSKU, TUBA1A, TUBA1C, TUBB, TUBB2A, TUBB4B, TUBB6, TXNIP, UACA, UAP1, UBA52, UBB, UBC, UBE2D3, UBE2S, UBL3, UGDH, UQCR11, UQCRB, VAMP5, VASN, VCL, VEGFB, VIT, VMP1, WBP4, WDR1, WEE1, WFDC2, XBP1, YBX3, YPEL3, YWHAG, YWHAH, YWHAZ, ZBTB21, ZC3H12A, ZC3H6, ZC3HAV1, ZEB2, ZFAND5, ZFHX4, ZFP36, ZFP36L1, ZFP36L2, ZNF280D, ZNF331, ZNF503, ZYX

Column: 41467_2022_31950_MOESM8_ESM.xlsx-APOC1_FB_non-DM_DEGs-Unnamed_0
Caption: the result in Supplementary Fig. 3d, Supplementary Fig. 4b, c, g, j, Supplementary Fig. **5**  Supplementary Dataset 5
Genes (693): ABCA9, ABLIM1, ACKR3, ACTA2, ACTB, ACTG1, ACTG2, ADAMTS1, ADGRL3, ADH1B, ADH1C, ADM, AEBP1, AHNAK, AHNAK2, AIF1L, AKAP12, AKAP9, AKIRIN1, AKR1C2, AMD1, ANGPT2, ANKRD35, AOC3, APLP2, APOC1, APOD, APOE, AQP1, ARGLU1, ARHGAP20, ARHGAP28, ARHGDIB, ARID5B, ARPC1B, ASS1, ATF3, ATP1A2, ATP2B1, ATP6V0D1, B2M, B3GLCT, BAG2, BASP1, BAZ2B, BBLN, BBX, BCL6, BDKRB2, BEX3, BEX4, BGN, BHLHE41, BLVRB, BMPER, BRI3, BTG1, BTG2, BTG3, BZW1, C11orf96, C1QTNF1, C1QTNF7, C3, CA3, CAB39L, CALD1, CAT, CAVIN1, CAVIN3, CBR1, CBR3, CCDC71L, CCDC80, CCL2, CCN1, CCN2, CCN5, CCND2, CCNG2, CCNL1, CD248, CD276, CD34, CD74, CD79B, CD81, CD9, CDC42EP4, CDKN1A, CEBPB, CEBPD, CES1, CFD, CFH, CFL2, CHD1, CHMP1B, CHRDL1, CHST2, CILP, CITED2, CLIC2, CLTA, CLU, CMKLR1, CMYA5, CNN1, CNN2, COL14A1, COL15A1, COL18A1, COL1A1, COL3A1, COL4A2, COL4A5, COL4A6, COL5A3, COL6A3, COLEC12, COMP, COPRS, CPE, CPVL, CRABP2, CREB5, CRELD1, CRIP1, CRIP2, CRISPLD2, CRLF1, CSRNP1, CSRP1, CSRP2, CSTB, CTHRC1, CTSH, CTSK, CXCL12, CXCL14, CXXC5, CYBRD1, CYCS, CYGB, CYP1B1, DACH1, DCXR, DDR2, DDX17, DDX21, DDX3X, DDX3Y, DDX5, DEFB1, DENND2B, DHRS3, DLX5, DNAJA1, DNAJB4, DPT, DST, DUSP1, DUSP6, DUSP8, DYNLL1, ECM1, EDIL3, EEA1, EEF1B2, EEF1D, EFEMP1, EFNB2, EGR1, EGR2, EGR3, EIF1, EIF3G, EIF5, ELL2, EMP3, ENO1, ENPP1, ENPP5, EPS8, ERRFI1, ETS2, EZR, F10, F2R, FAM133B, FAM53C, FAP, FAS, FBLN2, FBLN5, FERMT2, FGF10, FGFR1, FGL2, FIBIN, FILIP1L, FKBP5, FN1, FOS, FOSB, FOSL2, FST, FTH1, FTL, G0S2, G6PC3, GABARAPL1, GADD45A, GADD45B, GADD45G, GALNT15, GAS1, GAS6, GAS7, GATD3, GBP1, GBP2, GFRA1, GLIPR1, GLUL, GOLGA8A, GOLGA8B, GOLGB1, GPC4, GPNMB, GPX1, GPX4, GSN, GSTM3, GSTM5, GXYLT2, H3-3B, HAS2, HBA2, HBB, HCFC1R1, HES1, HEXIM1, HEY1, HIF1A, HLA-A, HLA-C, HMCN2, HNRNPA0, HNRNPA2B1, HNRNPDL, HOOK1, HS3ST1, HSD11B1, HSD11B2, HSD17B4, HSPA1B, HSPB6, HSPG2, HTRA1, ID2, IER2, IER3, IER5L, IFI6, IGF1, IGFBP2, IGFBP3, IGFBP5, IGFBP6, IGFBP7, IGSF21, IL17D, IMP3, INAFM1, INTS6, IRF1, IRF2BP2, ITGA5, ITGB5, ITGBL1, ITPRIPL2, JMJD1C, JUNB, JUND, KANK2, KCTD12, KERA, KHDRBS3, KLF10, KLF2, KLF4, KLF5, KLF6, KLF7, KLF9, KLHL15, LAMA2, LAMB2, LAMC1, LDLR, LEPR, LGALS3, LGI4, LHFPL6, LIFR, LIMA1, LMCD1, LMO2, LMOD1, LOX, LPAR1, LRP1, LRRC17, LRRC32, LRRFIP1, LRRN3, LSP1, LTBP1, LTBP2, LTBP4, MAFF, MAGED2, MAP1A, MAP1LC3B, MAP9, MAPK10, MAPRE1, MARCKSL1, MAT2A, MCL1, MDK, MEIS2, MFAP4, MFAP5, MGLL, MGP, MGST1, MIDEAS, MIDN, MLF1, MME, MMP2, MPG, MRPS6, MSX1, MT-ATP6, MT-CO1, MT-CO2, MT-CO3, MT-CYB, MT-ND1, MT-ND2, MT-ND3, MT-ND4, MT-ND4L, MT-ND5, MT1A, MT1E, MT1M, MT1X, MT2A, MXRA5, MYADM, MYC, MYH11, MYLK, MYO5B, MYOC, N4BP2L2, NACA, NAMPT, NAV1, NAV3, NBN, NCOA7, NDRG2, NET1, NEXN, NFIL3, NFIX, NFKBIA, NFKBIZ, NHSL2, NKTR, NME4, NNMT, NOP53, NOVA1, NPC2, NPNT, NR2F2, NR4A1, NR4A2, NR4A3, NRIP1, NUDT4, OLFML2A, OLFML2B, OMD, OSR1, OSR2, PALLD, PAM, PARM1, PARVB, PCDH18, PCDH9, PCOLCE2, PDCD4, PDE4D, PDE8B, PDGFRA, PDGFRB, PDGFRL, PDK4, PDLIM2, PDLIM3, PDZRN4, PEMT, PER1, PER2, PERP, PFDN5, PGF, PGM2L1, PGM5, PGRMC1, PHGDH, PHLDA1, PHLDA3, PI15, PI16, PID1, PIK3R1, PIM1, PKDCC, PKM, PLA2G2A, PLEC, PLN, PLP2, PLPP3, PLSCR4, PLXDC2, PMEPA1, PNISR, PNRC1, PPDPF, PPL, PPM1L, PPP1CB, PPP1R12B, PPP1R14A, PPP1R15A, PPP1R15B, PRELP, PRKAR1A, PRRX1, PRRX2, PRXL2A, PTCHD1, PTGDS, PTGER3, PTGES, PTGIR, PTGS2, PTN, PTPRS, PXDC1, PYCARD, RAB11FIP2, RAB13, RAB34, RACK1, RANBP3L, RARRES1, RASD1, RASSF9, RBBP6, RBM3, RBM39, RBM8A, RBMS3, RERGL, RFLNB, RGS5, RGS7BP, RHOB, RHOBTB3, RHOU, RND3, RNH1, ROBO3, RPL10, RPL11, RPL13, RPL14, RPL15, RPL18, RPL18A, RPL19, RPL21, RPL22, RPL26, RPL27, RPL28, RPL3, RPL32, RPL34, RPL35, RPL35A, RPL36, RPL36AL, RPL37, RPL7A, RPLP1, RPRM, RPS11, RPS12, RPS14, RPS15, RPS15A, RPS16, RPS18, RPS19, RPS2, RPS21, RPS23, RPS24, RPS27, RPS27A, RPS27L, RPS28, RPS3A, RPS4X, RPS5, RPS6, RPS7, RPS9, RPSA, RSL1D1, RTN4, S100A10, S100A11, S100A13, S100A4, S100A6, SARAF, SASH1, SAT1, SAV1, SBDS, SC5D, SCUBE2, SEC11A, SELENBP1, SELENOP, SERPINE1, SERPINE2, SERPINF1, SERTAD1, SFPQ, SFRP2, SFRP4, SH3BGRL3, SH3KBP1, SIM1, SIRAL2, SIX1, SLC19A2, SLC25A25, SLC38A2, SLC5A3, SLITRK4, SLPI, SMARCA1, SMOC1, SMYD4, SNX9, SOCS3, SOD2, SOD3, SON, SORBS2, SORT1, SPARCL1, SPATS2L, SPOCK1, SPOCK3, SPON2, SPRY1, SPTBN1, SQSTM1, SRD5A2, SRF, SRSF7, SSR3, STAT3, STC1, STX12, SULF1, SVEP1, SVIL, SYNE1, SYNPO2, SYT1, TAGLN, TCEAL1, TCEAL2, TCEAL9, TFPI, TGM2, THBS1, THBS2, THY1, TIMP1, TIMP2, TIPARP, TLE4, TLE5, TMED5, TMEM100, TMEM140, TMEM176A, TMEM176B, TMEM37, TMSB10, TMSB4X, TNFAIP6, TNFRSF12A, TNFSF10, TNXB, TOMM7, TOP1, TOPORS, TPD52L1, TPM1, TPM2, TPM4, TPST1, TRA2B, TRAPPC2L, TRIB1, TRIM47, TRIM9, TSC22D2, TSC22D3, TSHZ2, TSPAN3, TSPAN4, TSPAN8, TSPO, TSPYL2, TUBA1A, TUBA1B, TUBB, TUT4, TXN, TXNDC16, TXNIP, TYMP, UACA, UAP1, UBA52, UBALD2, UBC, UBE2B, UBE2D3, UBL3, UGCG, VAT1, VCAM1, VEGFA, VEGFB, VGLL4, VIT, VMP1, VWF, WEE1, XAF1, XBP1, YBX1, ZBED3, ZBTB16, ZBTB21, ZFAND5, ZFP36, ZFP36L1, ZFP36L2, ZNF503, ZNF704, ZYX

Column: 41467_2022_31950_MOESM8_ESM.xlsx-CC_SMC_DMED_DEGs-Unnamed_0
Caption: the result in Supplementary Fig. 3d, Supplementary Fig. 4b, c, g, j, Supplementary Fig. **5**  Supplementary Dataset 5
Genes (858): A2M, ABCC9, ABHD14B, ACAA2, ACADVL, ACO2, ACTA2, ACTB, ACTC1, ACTG1, ACTG2, ACTN1, ACVRL1, ADAMTS1, ADD3, ADGRA2, ADGRF5, ADGRL3, ADIRF, ADISSP, AK1, AKAP12, AKR1C1, AKR1C2, ALDH1A1, ALDH2, ALDOA, ALKAL2, AMD1, ANAPC11, ANAPC16, ANG, ANGPT1, ANGPT2, ANGPTL1, ANGPTL4, ANKDD1A, ANP32B, ANXA2, ANXA5, AOC3, APC, APOC1, APOD, APOE, APOLD1, AQP1, ARGLU1, ARHGAP10, ARHGEF10, ARID5B, ARL4D, ARLN, ARPP19, ASAH1, ATF3, ATP2B4, ATP5F1B, ATP5F1C, ATP5F1D, ATP5IF1, ATP5MC1, ATP5MC3, ATP5PB, ATP5PF, AURKAIP1, AVPI1, B2M, BAG2, BCL6, BDH2, BEX4, BTC, BTG2, BTN3A2, C12orf57, C14orf180, C1QTNF1, C1QTNF3, C1R, C1RL, C1S, C1orf54, C3, C5orf24, CABIN1, CALHM2, CALM1, CALM2, CALM3, CALU, CAMK2G, CAMTA1, CAP1, CAP2, CASQ2, CAVIN2, CCDC3, CCDC69, CCDC80, CCDC85B, CCL14, CCL2, CCN1, CCN2, CCN5, CCND1, CCND2, CCNL1, CD151, CD34, CD40, CD44, CD99, CDC37L1, CDC42, CDC42EP3, CDK2AP1, CDKN1A, CDKN1C, CEBPD, CELF2, CETN2, CFD, CFH, CFL2, CFLAR, CHCHD10, CHCHD3, CHD3, CHD9, CHLSN, CHMP1B, CHRDL2, CIB2, CIRBP, CISD1, CITED2, CKB, CKLF, CKMT2, CLSTN2, CLU, CMTM3, CNN1, CNPY2, CNST, CNTFR, CNTNAP2, COL14A1, COL1A1, COL1A2, COL21A1, COL3A1, COL4A2, COL5A2, COL6A1, COL6A3, COMMD1, COMMD6, COMP, COQ9, COX14, COX20, COX4I1, COX5A, COX5B, COX6B1, COX6C, COX7A1, COX7A2, COX7B, COX8A, COXFA4, CPAMD8, CPE, CPED1, CPM, CPXM2, CREM, CRIP1, CRIP2, CRISPLD2, CRTAP, CRYAB, CSDE1, CSGALNACT1, CSNK1A1, CSRNP1, CSRP1, CSRP2, CST3, CTHRC1, CTSK, CTXN1, CXCL12, CXXC5, CYBA, CYBRD1, CYC1, CYCS, CYGB, CYP1B1, DARS1, DBI, DCN, DDAH2, DDIT3, DDIT4L, DDX1, DDX17, DDX5, DEPP1, DEPTOR, DES, DHRS3, DKK3, DLX5, DMPK, DNAJA1, DNAJB1, DNAJB4, DNAJC15, DOK5, DPT, DPYSL2, DPYSL3, DSTN, DUSP1, DUSP3, DYNLL1, DYNLT1, EBF1, EDNRA, EEF1A1, EEF1D, EFEMP1, EFHD1, EGR1, EGR3, EID1, EIF1, EIF1AY, EIF3F, EIF3L, EIF4B, EIF4G2, EIF5B, ELK3, ELN, ELOC, EMCN, EMD, EMILIN1, EMP3, EPB41L2, EPHX1, ERAP2, ERC1, ESYT2, ETFB, EZR, FAM133B, FAM162A, FAM234A, FAT3, FAU, FBLN1, FBLN2, FBLN5, FBLN7, FBN1, FBXO2, FERMT2, FGF7, FGFR1, FGL2, FILIP1, FILIP1L, FLNA, FLNC, FMOD, FN1, FNBP1, FOS, FOSB, FOXC2, FOXP1, FRMD6, FSTL1, FTL, FZD3, GADD45B, GAPDH, GAS6, GEM, GGT5, GLUL, GNAL, GNG7, GPD1L, GPNMB, GPR155, GPX3, GPX4, GSN, GUCY1A1, H1-10, H2AZ2, H3-3A, HADHB, HAGH, HEBP1, HES4, HLA-A, HLA-B, HLA-C, HLA-DRB1, HLF, HMG20B, HNRNPA1, HSD17B6, HSDL2, HSP90AA1, HSP90AB1, HSPA1A, HSPA1B, HSPA8, HSPB2, HSPB6, HSPB8, HSPE1, HSPH1, HTRA1, HYCC1, ID1, ID2, ID3, ID4, IDH2, IDH3A, IER2, IER3, IER5, IFI16, IFI27L2, IFITM2, IFITM3, IFRD1, IGF1, IGFBP3, IGFBP4, IGFBP5, IGFBP6, IL1R1, IL32, ILK, IMPDH2, INAFM1, IPO9, IRAG1, IRF1, ISOC2, ITGA7, ITGB1, ITIH5, ITM2C, ITPR1, JUN, JUNB, JUND, KCNAB1, KCND3, KCNH2, KCNMA1, KCNMB1, KCTD12, KIF5B, KLF10, KLF2, KLF4, KMT5A, KRTCAP2, LAMA2, LBH, LDB3, LEPR, LGALS1, LGALS3, LGALS3BP, LGI4, LHFPL6, LIMA1, LIMS2, LMNA, LMO4, LPP, LRP1, LRRC17, LRRFIP1, LSP1, LTBP2, LTBP3, LTBP4, LUC7L3, LUM, LY6E, MAF, MAFB, MAFF, MAGED2, MAML2, MAN1A1, MAOB, MAP1LC3B, MAPRE1, MCAM, MCL1, MCRIP2, MDH1, MDH2, MDK, ME2, METRN, MFAP4, MFAP5, MGLL, MGP, MGST1, MIDN, MINDY2, MLEC, MLF1, MMP2, MMRN1, MORN4, MPC1, MPDZ, MRC2, MRPL20, MRPL21, MRPL34, MSRB1, MSRB3, MT-ATP6, MT-CO3, MT-CYB, MT-ND1, MT-ND2, MT-ND3, MT-ND4, MT-ND4L, MT-ND5, MT1X, MT2A, MTCH1, MTPN, MXRA5, MXRA7, MXRA8, MYADM, MYC, MYCBP2, MYH10, MYH11, MYL11, MYL6, MYL9, MYLK, MYO1C, MYOC, N4BP2L2, NAMPT, NBL1, NCAM1, NCS1, NDRG2, NDUFA12, NDUFA13, NDUFA5, NDUFA6, NDUFA8, NDUFAB1, NDUFB10, NDUFB2, NDUFB3, NDUFB7, NDUFB8, NDUFB9, NDUFS1, NDUFS5, NDUFS8, NDUFV2, NES, NEURL1B, NEXN, NFIB, NFKBIA, NFKBIZ, NHLRC3, NIBAN1, NIPSNAP2, NKTR, NME4, NOP53, NOTCH3, NPC2, NPNT, NR2F2, NR4A1, NR4A2, NR4A3, NRP1, NSMF, NTRK2, NUAK1, NXN, ODC1, OGN, OSR1, OSTN, P2RX1, P4HA3, PALLD, PARP1, PBXIP1, PCBD1, PCDH7, PCGF5, PCNX4, PCOLCE, PCOLCE2, PCP4, PCP4L1, PDAP1, PDGFRA, PDGFRB, PDGFRL, PDK4, PDLIM3, PDLIM7, PER1, PER2, PER3, PFDN5, PFKP, PFN1, PGAM1, PGM1, PGM5, PGRMC1, PHACTR2, PHF3, PHIP, PHLDB1, PHPT1, PI16, PIGP, PITX1, PLA2G2C, PLAC9, PLAT, PLCG2, PLCL1, PLEKHA3, PLEKHO1, PLN, PLP2, PLS3, PLTP, PLXDC2, PLXND1, PMEPA1, PMP22, PNCK, PNISR, PNN, PNRC1, PNRC2, PODN, POPDC2, PPDPF, PPDPFL, PPP1CB, PPP1R12A, PPP1R12B, PPP1R12C, PPP1R14A, PPP1R14B, PPP1R15A, PPP1R1A, PQBP1, PRDM8, PRDX6, PRKCB, PROCR, PRRX1, PRUNE2, PSMA2, PSMA7, PSMD2, PSME1, PSME2, PTGDS, PTGIS, PTP4A1, PTP4A3, PTTG1IP, PYGB, PYGM, RAB4A, RACK1, RAD23A, RAMP1, RAMP2, RAP1A, RARA, RARRES1, RASL11A, RASL12, RBFOX3, RBMS3, RCN3, RGCC, RGS16, RGS2, RGS5, RHEB, RHOB, RHOBTB3, RHOC, RND3, RNF7, ROCK1, ROMO1, RPL10, RPL11, RPL12, RPL13, RPL13A, RPL14, RPL17, RPL18, RPL18A, RPL19, RPL22, RPL23, RPL26, RPL27A, RPL28, RPL30, RPL32, RPL34, RPL35, RPL35A, RPL36, RPL36A, RPL36AL, RPL37, RPL37A, RPL38, RPL39, RPL41, RPLP1, RPS10, RPS12, RPS13, RPS14, RPS15, RPS15A, RPS17, RPS19, RPS2, RPS20, RPS21, RPS23, RPS24, RPS25, RPS26, RPS27, RPS27A, RPS28, RPS29, RPS3A, RPS4X, RPS4Y1, RPS8, RPS9, RPSA, RRAD, RRAS, RSL1D1, RSRP1, RTN1, RUNX1T1, S100A13, S100A4, S100A6, SACK1D, SAP18, SAT1, SBDS, SBSPON, SCN1B, SCOC, SCRG1, SDHD, SEC11C, SELENOK, SELENOM, SELENOP, SELENOW, SERPING1, SERTAD1, SETBP1, SF1, SFRP1, SFRP2, SGCA, SH3BGR, SH3BGRL, SH3GLB1, SH3GLB2, SH3KBP1, SIRAL2, SIX2, SLC25A11, SLC25A23, SLC25A25, SLC25A37, SLC25A4, SLC25A5, SLC2A3, SLC2A4, SLC38A1, SLC38A2, SLC40A1, SLC6A8, SLC8A1, SLMAP, SLPI, SMIM10, SMIM10L1, SMTN, SNAI2, SNCG, SOCS3, SOD3, SORBS1, SORBS2, SORBS3, SP100, SPON2, SRGN, SRPX, SSPN, STAT3, STC1, STEAP4, SUCLG1, SULF1, SVIL, SYNE2, SYNM, SYNPO2, TACC1, TAGLN, TAGLN2, TBL1XR1, TCEAL2, TCF4, TENT5B, TFPI, TGFB1I1, THY1, TIMM10, TIMMDC1, TIMP1, TIMP3, TINAGL1, TIPARP, TLN1, TMEM106C, TMEM158, TMEM176A, TMEM35A, TMOD1, TMSB10, TMSB4X, TNFRSF12A, TNRC6B, TNRC6C, TNS1, TNS2, TNXB, TOB1, TOMM7, TOP1, TOR1AIP1, TOX, TP53INP2, TPI1, TPM1, TPM2, TPT1, TRIM56, TSC22D1, TSC22D3, TSHZ2, TSLP, TSPAN2, TUBA1A, TUBB2A, TUBB4B, TUBB6, TXN, UAP1, UBA52, UBB, UBC, UBE2L3, UBE2S, UBE2V2, UQCR10, UQCRC1, UQCRFS1, UQCRH, UTRN, VAMP5, VAPA, VCAN, VCL, VDAC2, VDAC3, VIM, VWA1, VWF, WBP4, WDR1, WFDC1, WFDC2, WLS, XAF1, YBX1, YBX3, YPEL5, YWHAG, YWHAZ, ZC3H11A, ZCRB1, ZEB1, ZEB2, ZFHX4, ZFP36, ZFP36L1, ZFP36L2, ZNF37A, ZNF503
